Gene lists read by software from the paper's tables and supplementary files (Rummagene). Names were converted to human gene symbols, whatever the organism studied; row order is not kept.

Genes (983): ABCB8, ABHD18, ABHD2, ACACA, ACO2, ACOX1, ACSBG1, ACSL3, ACTN1, ACTN4, ACYP2, ADAM10, ADAM23, ADAMTS17, ADARB2, ADCY1, ADCY9, ADD3, ADGRB3, ADGRL2, ADGRL3, ADGRV1, ADNP2, AEBP2, AFF4, AGAP1, AGAP4, AGBL4, AGPAT4, AHCYL2, AK3, AK5, AKAP10, AKAP6, AKAP8L, AKT3, ALCAM, AMBRA1, AMZ2, ANAPC5, ANK2, ANK3, ANKDD1A, ANKH, ANKRD11, ANKRD13A, ANKRD13C, ANKRD13D, ANKRD16, ANKRD17, ANKRD24, ANKRD30BL, ANKRD36, ANKRD36C, ANKS1B, ANO5, AP1M1, AP3B2, AP4S1, APBA2, APBB2, APC, APOL6, APP, ARB2A, ARHGAP21, ARHGAP26, ARHGAP32, ARHGAP35, ARHGEF11, ARHGEF12, ARID1A, ARID1B, ARID4B, ARIH1, ARK2N, ARL10, ARPP21, ASB3, ASH1L, ASIC2, ASXL1, ATF2, ATG7, ATOSA, ATP10A, ATP6V0A1, ATP6V1A, ATP8A1, ATP8A2, ATP9B, ATPSCKMT, ATRNL1, ATXN2, AUTS2, AVL9, BAG6, BASP1, BAZ2B, BBS7, BCAS3, BCKDHB, BCL11A, BCL6, BCR, BDP1, BICD1, BLTP1, BMAL2, BMPR2, BNIP3L, BRAF, BRD1, BRD10, BRD4, BRI3, BRINP2, BRWD1, BSDC1, BTBD9, BUB3, C1orf159, C22orf23, CABCOCO1, CACNA1B, CACNA1C, CACNA2D1, CACNB2, CACNG7, CACNG8, CACTIN, CADM2, CAMK1D, CAMK2A, CAMK2B, CAMKK2, CAMTA1, CARD8, CATSPER2, CBLN2, CCAR1, CCDC180, CCDC3, CCDC30, CCDC57, CCDC88A, CCND3, CCSER1, CD47, CDC14B, CDC42BPA, CDC42EP4, CDH10, CDH18, CDK13, CDK5RAP1, CDR2, CELA2B, CENPA, CEP164, CEP78, CERCAM, CERS4, CERS5, CFAP418, CFAP74, CHCHD6, CHD9, CHMP5, CHPT1, CHRM3, CHST15, CIAO1, CIMIP5, CIT, CLASP1, CLASP2, CLHC1, CLIP1, CLIP2, CLNS1A, CLSTN1, CLTC, CLU, CMIP, CNNM2, CNOT2, CNR1, CNRIP1, CNTNAP2, CNTNAP3B, CNTNAP5, COG7, CPEB4, CPLANE1, CPM, CRACDL, CRLF3, CRMP1, CSDE1, CSF1R, CSMD1, CSMD3, CSNK1G3, CSRP1, CTC1, CTDSPL, CTIF, CTNNA2, CTNND2, CUL5, CUX1, CYP20A1, CYRIB, DAPK3, DCLK1, DCLRE1C, DDX11, DEAF1, DENND4B, DENND4C, DENND5B, DERL2, DGKB, DGKG, DIP2B, DIP2C, DIPK1A, DISP2, DKK3, DLG1, DLG2, DLGAP1, DLGAP2, DLGAP3, DLGAP4, DNAAF9, DNAJC5, DNER, DNM1, DOCK3, DOCK4, DOP1A, DPH1, DPP10, DPP6, DPYD, DPYSL2, DSCAML1, DTNB, DTWD2, DYNC1H1, DYNC1I1, ECE1, ECT2L, EEF2K, EHBP1, EIF4G3, ELAVL3, ELMO1, EMC10, EMSY, ENOX1, ENSA, EPB41, EPN2, EPS15, ERBB4, ERC1, ERC2, EXT1, EXT2, EZR, FAF1, FAM120AOS, FAM13B, FAM171A1, FAM219A, FAT3, FBH1, FBXL17, FBXL19, FBXL2, FBXL4, FBXO16, FBXO17, FBXO27, FBXO34, FBXO42, FBXW11, FBXW2, FCGBP, FCHO1, FCHSD2, FGF12, FGF14, FKBP5, FLOT2, FLRT2, FMN1, FMN2, FMNL2, FNBP1, FNBP1L, FOCAD, FOXK1, FOXK2, FRG1, FRMD4A, FRMD5, FRRS1L, FTO, FUT2, FZD3, GAB1, GABBR2, GABRA1, GABRB1, GABRB2, GABRB3, GALNT11, GALNT17, GALNT18, GARRE1, GAS6, GAS7, GATD1, GATM, GBP1, GDAP1, GDI2, GDPD1, GFPT1, GID4, GIPC1, GIPC2, GLB1L3, GLDN, GLG1, GLMN, GNB1, GNB5, GNG7, GNL3L, GOLGA3, GOLGA4, GOLM2, GPATCH8, GPHN, GPM6A, GPM6B, GPN2, GPR155, GRAMD1B, GRIA1, GRIA4, GRID1, GRIK2, GRIK5, GRIN2C, GRIP1, GRM5, GRM7, GRSF1, GSE1, GTF2H5, HAGH, HAPSTR1, HARS1, HDAC4, HECW1, HECW2, HELZ2, HERC1, HIBCH, HIF3A, HIPK3, HIVEP2, HM13, HNRNPA2B1, HNRNPC, HNRNPH1, HOOK1, HP1BP3, HPRT1, HS1BP3, HS6ST1, HS6ST3, HSPA12A, HSPA4L, HYCC2, ICA1L, IFT25, IGF1R, IL1RAPL1, IL6ST, ILDR2, INSR, IQCJ-SCHIP1, IQGAP1, IRAK1BP1, ITGA3, ITGB5, ITM2B, ITPK1, ITPR1, JAK1, JAKMIP2, JMJD1C, JOSD2, KALRN, KANSL1, KANTR, KAT6B, KAZN, KCNB1, KCNC4, KCNIP4, KCNJ14, KCNQ2, KCNQ3, KCNQ5, KCTD16, KDM1A, KDM6A, KHDRBS1, KIAA0930, KIAA1217, KIF1B, KIF1C, KIRREL3, KLC2, KLHDC1, KLHDC10, KLHL24, KLHL29, KLHL42, KRABD2, KSR2, L2HGDH, LANCL1, LARP1, LARS1, LATS1, LCOR, LDB2, LDLRAD4, LGI4, LHFPL3, LIMCH1, LIMD1, LINGO1, LPP, LRCH3, LRIG1, LRP1B, LRP5, LRRC4B, LRRC7, LRRN2, LRRTM4, LSAMP, LSM14A, LSS, LTO1, LUZP1, MACF1, MAGI2, MALT1, MAML3, MAN1C1, MAP1B, MAP2K5, MAP3K3, MAP4K4, MAP4K5, MAPKBP1, MAPT, MARCHF6, MARK3, MAU2, MBNL1, MBP, MBTD1, MCF2L, MDM4, MDN1, ME2, MED13, MED13L, MED28, METTL6, METTL8, MFSD11, MICAL3, MICU2, MKNK1, MLLT10, MLLT3, MMP16, MMS19, MNAT1, MOK, MON2, MORN1, MPHOSPH9, MPPED2, MRAS, MRTFB, MSI2, MTDH, MTFMT, MTMR12, MTX2, MUC20, MUC6, MYCBP2, MYO15B, MYO5A, MYO9A, MYO9B, MYT1L, N4BP2L2, NAA16, NALF1, NASP, NAV2, NAV3, NBAS, NBPF1, NBPF11, NCAM2, NCK2, NCKAP1, NCKIPSD, NCOR2, NDST1, NDUFB1, NDUFS1, NDUFV3, NECTIN1, NEGR1, NEK1, NEMF, NFASC, NFAT5, NIM1K, NIPBL, NLGN1, NLK, NME5, NMRAL1, NMT2, NOS1, NPAS3, NPLOC4, NQO2, NR2C1, NRCAM, NRG3, NRXN1, NRXN3, NSD2, NSMCE2, NUCB2, NUCKS1, NUP133, OLFM2, OPCML, OPHN1, ORAI2, OSBP2, OSBPL6, OXR1, PAAF1, PACS1, PAFAH1B1, PAK1, PAN3, PBX1, PCCB, PCDH7, PCDH9, PDC, PDCL, PDE1A, PDE4B, PDE4D, PDZD2, PFKFB3, PFKP, PHACTR1, PHTF1, PHYHIPL, PIK3CB, PIP4K2A, PIP5K1A, PITPNC1, PJA2, PKN2, PKNOX1, PKNOX2, PKP4, PLA2G4C, PLCB1, PLCL1, PLD3, PLEKHA5, PLEKHA6, PLEKHH1, PLEKHM2, PLPP1, PLXNA4, PM20D1, PNPLA7, POGK, POLR2F, POM121C, POU6F1, PPFIBP1, PPM1H, PPP1CB, PPP1R13B, PPP1R16B, PPP2CB, PPP2R2B, PPP3CB, PPP6C, PPP6R2, PREPL, PREX2, PRKCA, PRKCB, PRKCE, PRKRIP1, PRMT7, PRR14L, PRRC2C, PSMD13, PSMD4, PSME4, PSPC1, PTCH2, PTGES3, PTK2, PTPN12, PTPN2, PTPN21, PTPN9, PTPRD, PTPRG, PTPRN2, PUM1, PUM2, PUS7, PXMP2, QDPR, QKI, QSER1, R3HDM1, R3HDM2, RAB11FIP3, RAB30, RAB31, RAB40C, RAB4A, RAB5A, RAB6B, RABGAP1L, RABL2B, RAD52, RAD54L2, RAD9A, RAF1, RALGAPA1, RALYL, RAMP1, RAP1GAP2, RAPGEF4, RASA2, RASGEF1A, RASGRF2, RBFOX1, RBFOX2, RBFOX3, RBM39, RBM6, RBX1, RC3H1, RCL1, RERE, RETREG1, RFX3, RGMB, RGS20, RGS6, RGS7, RHBDL2, RHOQ, RHOT1, RINL, RMDN3, RNF115, RNF125, RNF14, RNF170, RNF175, RNGTT, RNPEP, ROBO2, ROCK2, RORA, RPAIN, RPAP2, RPE, RPRD1A, RPRD2, RPS6KA2, RPS6KA5, RSPH14, RSRC2, RTL6, RTN1, RTN3, RUFY2, RUFY3, RUSC2, RYR1, RYR2, SANBR, SAP30, SARM1, SASH1, SBF2, SBNO1, SCAF8, SCFD1, SCMH1, SCN1A, SDHAF4, SEC14L1, SEC14L5, SEC62, SEPTIN3, SERINC3, SESTD1, SFXN5, SGK1, SGMS1, SH2B1, SH2B3, SH2D7, SH3GL3, SH3PXD2A, SHC3, SHISA9, SIK3, SIPA1L1, SIRAL2, SLC12A2, SLC20A2, SLC22A10, SLC22A4, SLC22A5, SLC23A2, SLC24A2, SLC25A16, SLC25A18, SLC25A26, SLC25A29, SLC26A2, SLC35E3, SLC39A11, SLC44A2, SLC44A5, SLC48A1, SLC4A10, SLC4A8, SLC5A4, SLC8A1, SLCO3A1, SMAD4, SMARCD2, SMIM12, SMYD3, SNF8, SORBS1, SORCS1, SORT1, SOX5, SPACA9, SPAG9, SPARCL1, SPATA6, SPATA7, SPATS2, SPDYE1, SPDYE5, SPECC1, SPEN, SPIDR, SPIN1, SPTBN2, SPTBN4, SREBF2, SRPK1, SRPK2, SRSF4, SSBP2, SSH1, SSH2, SSR1, ST13, ST3GAL2, ST3GAL5, ST6GALNAC3, STAG1, STAG3, STAM, STAMBPL1, STMN4, STRBP, STRN, STRN3, STX2, STXBP1, STXBP5L, SUFU, SV2B, SYP, SYT14, SYT2, TADA2A, TAF15, TAFA1, TASOR, TAX1BP1, TBC1D13, TBC1D5, TBCA, TBL1XR1, TCF20, TCF25, TECR, TENM2, TENM4, TENT2, TFCP2, TFDP2, THRA, THRB, TIAL1, TMEM132B, TMEM132D, TMEM144, TMEM14A, TMEM165, TMEM178B, TMEM192, TMEM230, TMEM242, TMEM245, TMEM44, TMEM63C, TMTC2, TNK2, TNKS, TNPO1, TNRC6A, TNRC6B, TNRC6C, TNS1, TOP1, TOP6BL, TOR1B, TPCN1, TPM3, TRAM1, TRIM26, TRIM37, TRIM56, TRIM66, TRIO, TRIP12, TRNAU1AP, TSC22D1, TSLIG1, TSPAN14, TSPAN5, TTBK1, TTC39C, TTC5, TTC7B, TTL, TUBB4A, TVP23A, UBA3, UBAP1L, UBE2D2, UBE2D3, UBE2E2, UBE2G1, UBE2H, UBE2K, UBE2R2, UBE3A, UBP1, UBXN2A, UBXN2B, UBXN4, UFD1, UNC13A, UNC5D, UNC79, USP34, USP48, UVRAG, UXS1, VIPR1, VPS36, VPS45, WAC, WAPL, WIPF2, WSB2, WWOX, XKR6, XPO1, XRCC5, YBEY, YY1AP1, ZBED5, ZBTB16, ZBTB35, ZCCHC7, ZDHHC11B, ZDHHC8, ZEB1, ZFAND6, ZFR, ZFYVE16, ZFYVE28, ZFYVE9, ZHX2, ZMAT3, ZMAT4, ZMYM2, ZMYM4, ZMYND8, ZNF101, ZNF135, ZNF148, ZNF160, ZNF264, ZNF283, ZNF292, ZNF320, ZNF324, ZNF331, ZNF333, ZNF337, ZNF397, ZNF440, ZNF445, ZNF471, ZNF518A, ZNF529, ZNF555, ZNF586, ZNF609, ZNF639, ZNF696, ZNF717, ZNF721, ZNF736, ZNF785, ZNF789, ZNF814, ZNF83, ZNF84, ZNRF3, ZSWIM6, ZZZ3
Column: ALZ-21-e70452-s002.xlsx-Table_S32-Unnamed_6

Genes (1262): ABAT, ABHD18, ABHD2, ABL1, ABL2, ABLIM1, ABLIM2, ABR, ACO2, ACOT4, ACOT6, ACSBG1, ACSF3, ACSL3, ACTB, ACTN4, ACYP2, ADAMTS13, ADCY9, ADD1, ADD3, ADGRB1, ADGRL1, ADGRL3, ADK, ADNP, AFG2A, AGAP1, AGAP3, AGAP4, AGFG2, AGO2, AGO3, AHCTF1, AHCYL2, AJAP1, AK3, AK5, AKAP10, AKAP6, AKAP9, AKT3, ALCAM, ALDH1L1, ALG14, AMFR, AMZ1, AMZ2, ANAPC16, ANAPC5, ANAPC7, ANK2, ANK3, ANKDD1A, ANKH, ANKRD11, ANKRD12, ANKRD13C, ANKRD17, ANKRD26, ANKRD30BL, ANKRD42, ANKRD55, ANKS1B, ANKS6, ANO3, ANO6, AP1M1, AP4S1, AP5S1, APBB2, APC, APP, APTX, ARHGAP26, ARHGAP5, ARHGEF12, ARHGEF3, ARHGEF4, ARHGEF7, ARID1A, ARID1B, ARID4B, ARIH1, ARK2N, ARL14EP, ARL17A, ARL17B, ARMH4, ARNT2, ARRB1, ARSA, ASAP1, ASB3, ASH1L, ASIC1, ASIC2, ASXL1, ATCAY, ATL2, ATOSA, ATOX1, ATP13A4, ATP2A2, ATP5F1A, ATP6V0A1, ATP6V1H, ATP9A, ATPSCKMT, ATR, ATXN1, ATXN2, AUTS2, AVL9, AZIN1, B3GLCT, B4GALT5, BABAM2, BACH2, BAIAP2, BARD1, BBIP1, BBS2, BCAR1, BCAS3, BCL11A, BCL11B, BCL2L1, BCL2L13, BCL2L2-PABPN1, BCR, BDH1, BEND7, BICD1, BMPR2, BNIP3L, BOC, BPTF, BRAF, BRD1, BRD10, BRD4, BRI3, BRWD1, BTBD3, BTBD7, BTBD9, BTRC, C15orf40, C2CD5, C3orf49, C8orf44-SGK3, CA12, CABLES1, CACNA1A, CACNA1B, CACNA1D, CACNA2D1, CACNA2D3, CACNB2, CADM2, CAMK1D, CAMKK2, CAMSAP2, CAND2, CAPN15, CAPN9, CARM1, CARNMT1, CATSPERG, CBFB, CCAR1, CCDC57, CCDC80, CCDC88A, CCDC92, CCNY, CDC42BPA, CDH11, CDH4, CDHR2, CDK13, CDK19, CDK5RAP1, CDKL2, CDR2, CELF1, CELF2, CELF4, CELF5, CENATAC, CENPA, CENPC, CEP192, CEP97, CERS4, CES1, CES4A, CFAP36, CFAP46, CFAP96, CGREF1, CHD6, CHD9, CHIC1, CHKA, CHRNE, CHST11, CHSY3, CLASP2, CLASRP, CLCN7, CLDN12, CLIP4, CLVS1, CMIP, CNDP1, CNKSR2, CNN3, CNNM1, CNTNAP3, COBL, COL11A1, COMMD1, COQ4, COXFA4, CPE, CPEB2, CPEB4, CPNE2, CPNE5, CPSF7, CRELD2, CRLF3, CROCC, CRTC3, CSAD, CSDE1, CSF3R, CSMD1, CSNK1D, CSTPP1, CTDSPL, CTNNA2, CTNND2, CTSS, CTTNBP2, CUL1, CUL4A, CUL5, CWC15, CWF19L1, CYFIP2, CYRIB, DAAM1, DACH1, DAGLB, DAP3, DAPK1, DBT, DCAKD, DCC, DCDC2B, DCP2, DCUN1D4, DDRGK1, DDTL, DDX1, DDX5, DDX56, DEAF1, DENND1B, DENND5B, DGKB, DHRS3, DHX30, DIP2B, DIPK1A, DIXDC1, DLG1, DLG2, DLGAP1, DLGAP2, DNAAF11, DNAAF9, DNAH11, DNAH14, DNAJC1, DNAJC5, DNM1, DNM2, DNMT3A, DOCK3, DOCK4, DOP1A, DPH6, DPP10, DPP6, DPY19L2, DPY19L3, DPY30, DPYSL2, DPYSL5, DR1, DRC11, DRD2, DSCAM, DSCAML1, DTNBP1, DUOX1, DYNC1H1, DYNC1I1, DYNLL1, DYRK1A, DYRK3, ECSIT, EEF2K, EFHD1, EFNA5, EFR3B, EGFR, EIF3K, EIF4G3, ELF2, ELMOD1, ELOVL5, EML1, EMX2, ENOSF1, ENSA, ENTPD3, ENTREP1, EP300, EPB41L2, EPC1, EPHA10, EPHA6, EPHA7, EPHB1, ERBB4, ERBIN, ERC1, ERGIC1, ERI3, EYA3, FAIM2, FAM120AOS, FAM120B, FAM135A, FAM163B, FAM168A, FAM169A, FAM171A1, FAM178B, FAM193A, FAM219A, FAM222B, FAM227A, FAM43A, FARP1, FARS2, FASTKD1, FAT2, FAT3, FBH1, FBRSL1, FBXL16, FBXL17, FBXL20, FBXL7, FBXO11, FBXO16, FBXO34, FBXO42, FDPS, FEZ1, FGF14, FKBP3, FKBP5, FLNB, FLRT2, FLVCR1, FMN2, FMNL2, FNBP1, FNBP1L, FOXK1, FOXK2, FOXN2, FOXO1, FOXP4, FRMD4A, FRMD5, FRS2, FSCN1, FSD1, FSTL4, FTO, FUBP3, FXYD5, FYN, FZR1, GABPB2, GABRB1, GABRB2, GABRB3, GAK, GALC, GALNS, GALNT18, GALNT7, GATAD2B, GCC2, GCNT1, GDAP1, GFOD1, GFOD2, GGA1, GGA2, GIGYF1, GK5, GLG1, GLRX2, GLUD1, GNA11, GNA13, GNAL, GNAO1, GNAQ, GNB1, GNB5, GNG7, GNPTG, GOLGA3, GOLGA8R, GOLM2, GPAT4, GPATCH4, GPBP1, GPBP1L1, GPC5, GPHN, GPI, GPM6A, GPR135, GPR85, GPRC5B, GPT2, GRAMD2B, GRB10, GRB2, GRID2, GRIK2, GRIK5, GRIN2B, GRIP1, GRM3, GRM4, GRM5, GSE1, GSN, GSPT1, GSTO2, GTF2H3, GTF2I, GTF2IRD1, GTPBP10, GVQW3, H1-0, H2AC6, HACE1, HACL1, HAGH, HAS1, HDAC11, HECTD4, HEMK1, HEPACAM, HERC1, HERC4, HIC1, HIF3A, HINFP, HIPK4, HLA-DRB1, HLCS, HLTF, HM13, HMGB1, HNRNPC, HP1BP3, HPRT1, HPSE2, HRH2, HS3ST5, HSPA12A, HTR1E, HTR6, ICA1L, IDNK, IFT88, IGF1R, IGSF9B, IL18BP, IL3RA, IMPA1, INPP5A, INTS10, INTS8, IP6K1, IP6K2, IQCE, IQCJ-SCHIP1, IRAK1BP1, ITCH, ITFG1, ITPR1, JADE2, JAK1, JAKMIP3, JCAD, JMJD1C, JMY, KANK2, KANSL1, KAT8, KAZN, KCNC3, KCND3, KCNH4, KCNIP4, KCNMA1, KCNN3, KCNQ2, KCNQ3, KCNQ5, KCTD1, KCTD16, KCTD3, KCTD8, KDM2A, KDM4B, KDM4C, KIAA0232, KIAA0930, KIAA1671, KIAA1755, KIF1B, KIF3C, KIRREL3, KIZ, KLC1, KLF7, KLHDC1, KLHL11, KLHL22, KLHL24, KLHL42, KMT2C, KMT2E, KRABD5, LAIR1, LARGE1, LARP4, LATS1, LCOR, LDLRAD4, LGALS8, LIMD1, LIN52, LINC02210-CRHR1, LMTK1, LPIN1, LRCH3, LRP4, LRP8, LRRC47, LRRC7, LRRC8A, LRRFIP2, LRRN2, LSAMP, LSM14A, LUC7L, LUC7L3, LUZP1, MACF1, MACROD2, MAGI2, MAIP1, MAP2K2, MAP3K5, MAP4K3, MAPK1, MAPK10, MAPK1IP1L, MAPK4, MAPKBP1, MAPT, MARCHF1, MARCHF7, MARCHF8, MARK2, MARK3, MARK4, MAVS, MBNL2, MBOAT2, MCF2L, MCPH1, MDGA2, MDM4, MECP2, MED13, MED13L, MEF2D, MEIS2, METTL16, METTL4, METTL6, MFSD11, MGAT3, MGST1, MIB1, MICAL3, MICU3, MIDEAS, MINDY2, MKLN1, MKNK1, MKRN2OS, MLLT10, MMD2, MOK, MORN1, MOSMO, MPHOSPH6, MRAS, MRTFB, MSI2, MTMR7, MTUS2, MUC20, MUC4, MXI1, MXRA7, MYCBP2, MYL12B, MYO5A, MYO9A, MYOT, N4BP2L2, NAA25, NAA35, NAA40, NAF1, NAP1L1, NAP1L4, NARF, NAV2, NBPF1, NCAM1, NCAM2, NCLN, NCOA5, NCOR2, NDRG1, NDRG4, NDUFAB1, NDUFAF5, NDUFB7, NDUFV3, NEBL, NEDD4L, NEGR1, NEK1, NFATC3, NFE2L2, NFX1, NHSL2, NIN, NIPBL, NKAP, NLGN1, NLRC5, NME5, NMNAT2, NPAS2, NPIPB4, NPL, NPRL3, NRF1, NRG2, NRG3, NRXN1, NRXN3, NSD1, NSD3, NSMCE2, NSUN6, NT5C2, NTM, NTRK3, NUFIP2, NUMA1, NUMB, NUMBL, NUP210L, NUPR1, OCIAD1, ODF2L, OGA, OGT, OPHN1, OSBP2, OSBPL8, OXNAD1, P2RX7, P4HTM, PABPC1, PACS1, PACS2, PADI2, PAFAH1B1, PAK2, PALD1, PALM, PANK2, PARD3, PARD3B, PBX3, PCDH10, PCDH11X, PCDH9, PCDHB2, PCF11, PCLO, PCM1, PCMT1, PCMTD1, PCNX2, PCSK6, PCSK7, PDC, PDE4A, PDE8A, PDPK1, PDS5A, PDXK, PDZD2, PDZD7, PER3, PEX5L, PFKP, PGBD5, PGS1, PHACTR1, PHC3, PHLPP1, PHYHD1, PHYHIPL, PICALM, PIK3C2A, PIK3CA, PIK3R1, PIP4K2B, PIP5K1A, PISD, PITPNC1, PKD1, PKD2, PKNOX1, PLA2G4C, PLEKHA5, PLEKHA6, PLEKHM1, PLIN5, PLPP7, PLSCR1, PLXDC2, PLXNA2, PLXNB2, POGZ, POLE2, POLR2F, POM121C, POR, POU2F1, POU3F3, POU6F1, PPARGC1B, PPFIBP1, PPM1K, PPP1CB, PPP1R12C, PPP1R16B, PPP2R1A, PPP2R2A, PPP2R2B, PPP2R5C, PPP3CA, PPP4R3B, PPP6C, PPP6R2, PRB2, PREPL, PREX1, PRKAR2B, PRKCB, PRKCI, PRKCZ, PRKRIP1, PRR14L, PRRC2B, PRRG4, PSME4, PSMG4, PSPH, PTK2, PTK2B, PTP4A2, PTPDC1, PTPN18, PTPRA, PTPRE, PTPRJ, PTPRM, PTPRN2, PTTG1IP, PUM3, PURG, QKI, QRICH2, QSER1, R3HDM2, RAB10, RAB12, RAB1A, RAB27A, RAB40B, RAB5A, RAB6A, RAB7A, RABEP1, RABGAP1L, RAD18, RAD9A, RAF1, RAI1, RALGAPA1, RALGPS1, RALYL, RAMP1, RAPGEF1, RAPGEF4, RAPH1, RBAK-RBAKDN, RBBP4, RBFOX1, RBM23, RBM26, RBM39, RBM4, RBM6, RBX1, RCC1, RCL1, REPS2, RFX1, RFX2, RFX3, RGMA, RGPD8, RGS20, RGS7, RGS9, RHBDD2, RHBDD3, RHBDL2, RHOQ, RHOT1, RIC8B, RILPL1, RIMS2, RNF114, RNF115, RNF123, RNF130, RNF144A, RNF170, RNF220, ROBO2, ROCK2, ROGDI, RORA, RPP14, RPRD1A, RPRD2, RPS20, RPS6KA2, RPS6KA3, RPS6KA5, RPS6KC1, RRP12, RRP7A, RTL6, RTN1, RTN3, RTN4, RUFY2, RWDD1, RYR2, RYR3, S100PBP, SACS, SAMD12, SARM1, SBF1, SBF2, SBNO1, SCAF8, SCAI, SCD5, SCIMP, SCIN, SCN1B, SCN2A, SCO1, SCRG1, SCUBE3, SDHAF4, SEC14L6, SELENOO, SENP6, SEPTIN2, SEPTIN7, SERHL2, SERINC3, SERTAD4, SESN3, SETD2, SETX, SFMBT2, SFXN2, SFXN5, SGCE, SGIP1, SGK1, SGSM1, SGTB, SH2B1, SH3GL3, SH3GLB1, SH3PXD2A, SH3PXD2B, SHISA9, SHOC1, SIGIRR, SIK2, SIK3, SIL1, SIPA1L1, SIRAL1, SIRAL2, SIRPA, SKIC3, SLC14A1, SLC1A3, SLC20A2, SLC24A2, SLC25A16, SLC25A27, SLC25A29, SLC25A3, SLC27A1, SLC30A4, SLC30A9, SLC31A2, SLC35E3, SLC35F3, SLC4A4, SLC60A2, SLC7A11, SLC7A5, SLC8A1, SLF1, SLIT1, SLMAP, SLX9, SMARCA4, SMARCA5, SMG1, SMIM12, SMURF1, SMURF2, SMYD3, SNAI3, SNAPC3, SNRPN, SNTG1, SNX1, SNX3, SORBS1, SORBS2, SORT1, SOS1, SP140L, SPAAR, SPACA6, SPAG9, SPDYE1, SPDYE17, SPDYE5, SPECC1, SPEN, SPIDR, SPIN1, SPINT2, SQSTM1, SRCIN1, SREBF1, SRPK2, SSBP2, SSBP3, SSH1, SSH2, ST13, ST3GAL2, ST7L, ST8SIA5, STARD3, STAT3, STK32C, STK33, STK38, STK39, STOX2, STRIP2, STRN, STX5, STXBP1, STXBP4, STXBP5L, SUGT1, SUMF1, SV2C, SYMPK, TANC2, TAOK1, TAOK3, TAPBP, TASOR, TATDN3, TBC1D12, TBC1D16, TBC1D19, TBC1D23, TBC1D24, TBCD, TBCE, TBL1XR1, TCF12, TCF20, TCF25, TCFL5, TDRD7, TENT2, TFCP2, TFE3, TIAM2, TIMP2, TIPIN, TJP1, TLK2, TM7SF3, TM9SF4, TMCC1, TMEM120B, TMEM131, TMEM132B, TMEM168, TMEM178B, TMEM192, TMEM229A, TMEM59, TMPO, TMTC1, TNIK, TNPO1, TNRC18, TNRC6A, TNRC6B, TOB2, TOGARAM2, TOLLIP, TOM1L2, TOP1, TOP3A, TPD52L1, TPD52L2, TPST2, TRA2A, TRAP1, TRAPPC5, TRAPPC6B, TRIM26, TRIM66, TRIM9, TRMT61B, TRPM2, TSC22D1, TSC22D4, TSLIG1, TTC17, TTLL4, TTYH1, TTYH3, TULP4, TUSC3, UBA1, UBAP1, UBAP1L, UBE2E2, UBE2J2, UBE2K, UBE2R2, UBE3A, UBR2, UBR3, UBR5, UBXN4, UNC79, UNK, UPF3A, UPP1, URI1, USP20, USP22, USP34, USP47, USP48, UTP14A, UTP23, UTRN, VASH1, VAT1L, VCPKMT, VDAC1, VPS45, VPS51, VPS53, VPS8, VPS9D1, VWA8, WASF1, WASF2, WASHC3, WBP1L, WDFY3, WDR1, WDR13, WDR17, WDR20, WDR33, WDR4, WDR6, WDR7, WDR75, WDR91, WDSUB1, WIPF1, WNK1, WSB1, WWC1, XIAP, XKR6, XPNPEP3, XPO1, YAE1, YEATS2, YIPF4, YPEL1, YPEL2, YTHDC1, YWHAZ, YY1AP1, ZBTB25, ZBTB35, ZBTB38, ZBTB4, ZBTB46, ZC3H14, ZCCHC7, ZDHHC11B, ZDHHC20, ZFAND3, ZFYVE28, ZHX2, ZMAT4, ZMYM2, ZMYND8, ZNF100, ZNF135, ZNF138, ZNF141, ZNF148, ZNF155, ZNF221, ZNF235, ZNF248, ZNF251, ZNF254, ZNF284, ZNF329, ZNF346, ZNF397, ZNF431, ZNF439, ZNF445, ZNF506, ZNF507, ZNF518A, ZNF532, ZNF557, ZNF562, ZNF565, ZNF568, ZNF573, ZNF577, ZNF592, ZNF609, ZNF626, ZNF638, ZNF680, ZNF70, ZNF701, ZNF706, ZNF708, ZNF710, ZNF714, ZNF717, ZNF718, ZNF721, ZNF736, ZNF774, ZNF782, ZNF785, ZNF793, ZNF814, ZNF816-ZNF321P, ZNF83, ZNF846, ZNF888, ZNF891, ZNF91, ZNF98, ZNG1F, ZNRF3, ZP3, ZSCAN18, ZSWIM6, ZSWIM7
Column: ALZ-21-e70452-s002.xlsx-Table_S33-Unnamed_6

Genes (430): ABAT, ABCA9, ABCB4, ACOT8, ACSL3, ACTA1, ACTB, ACTL6A, ACYP2, ADAM15, ADGRA1, ADGRL1, AFMID, AHNAK, AKR1C1, AKR1C3, AKT2, ALDH1L1, ALG9, AMD1, ANGPTL4, ANK3, ANKIB1, ANKRD26, ANKRD36B, ANKS1B, ANLN, AP1M1, AP3D1, APOL1, APOL2, ARHGAP17, ARID3A, ARIH2, ARL17B, ARL8A, ARNT2, ATAD3A, ATCAY, ATP1A1, ATP6V0E1, AZIN2, BEX2, BPTF, BRF1, BTD, BTF3, BTN2A1, BTN2A2, C14orf132, C15orf61, C17orf67, C22orf23, C2CD3, CA5B, CADPS, CAMKK2, CAMTA2, CANX, CAPZB, CATSPER2, CBFA2T2, CCDC18, CCDC30, CCDC66, CCDC88A, CCNB1IP1, CCNL2, CD82, CDC42BPA, CDH10, CENATAC, CENPC, CHKA, CHPT1, CHRDL1, CHST12, CIAO3, CIB2, CLASP2, CNTN2, COG7, COL16A1, COL28A1, COPG2, COPZ2, COX4I1, COX6C, CPEB4, CREG2, CRELD2, CRIPT, CRLF3, CROCC, CSRNP2, CTSB, DAP3, DAPK2, DAPK3, DDX52, DENND1A, DHFR2, DLG4, DMAC2L, DNAH2, DYNC2I1, ECHDC2, EEIG1, EFNA1, EIF4G3, ELAVL3, EMC2, ENSA, ENTPD5, ENTREP1, EVI5, EXOSC1, FAM120AOS, FAM163B, FAM185A, FAM228A, FAM86B2, FANCD2, FBXL16, FBXO2, FBXO27, FCGR3B, FEM1A, FKBP8, FXYD7, FZR1, GALNT8, GFM1, GIPC1, GJC1, GLDN, GLRX2, GOLGA8N, GPATCH2L, GPM6A, GRIPAP1, GRM5, GSTA4, GTPBP3, GYS1, HAX1, HDAC5, HERC6, HIC2, HIF3A, HLA-DPB1, HLA-DRB5, HNRNPA1, HNRNPCL2, HSPA4L, HSPH1, IBA57, ICA1L, IFITM2, IFT22, IL17RD, IL3RA, INO80, INPP1, IQCE, IRF2BPL, IST1, ITGAX, ITPA, ITPKB, IVNS1ABP, KAZN, KBTBD6, KBTBD7, KCNAB1, KCNIP4, KCNN3, KCNQ1, KIAA1328, KLHL11, KLHL24, LAMP2, LETMD1, LIN52, LINC02210-CRHR1, LNPEP, LRRC37B, LRRK1, LUC7L, LUC7L3, MAPK8IP1, MAPK8IP3, MARK1, MCM3AP, MED16, MFGE8, MOBP, MORN1, MRNIP, MRPL23, MRPL42, MRPS26, MTCH1, MTRF1, MXD4, MYL12A, NACA2, NARF, NAV3, NBPF1, NBPF14, NBPF26, NCAN, NCKAP1, NDUFAB1, NDUFB1, NDUFB7, NEGR1, NEUROD2, NFASC, NOM1, NPEPPS, NPIPA1, NPIPB3, NPIPB4, NPLOC4, NR2C1, NRCAM, NSUN3, NSUN5, NUP155, NUS1, NYAP2, ORC6, OSTM1, OTUD7B, P2RX7, PALM, PANX3, PCDHB15, PCDHB9, PCDHGA1, PCNP, PCNX2, PDE5A, PDE8A, PDLIM5, PDXDC1, PDZD4, PFKP, PHYHD1, PHYHIPL, PIEZO1, PITPNM3, PLD3, PLEC, PLIN4, PLOD3, PNLDC1, PNMA5, PNMA6F, PNPLA6, POFUT2, POLQ, POLR2K, POMGNT1, PPIA, PPIL2, PPP1R21, PQBP1, PRADC1, PRRX1, PRXL2A, PSMA8, PSPC1, PTCD3, PTP4A2, PTPA, QDPR, RAB1A, RAB29, RAB36, RAB39A, RAC1, RAET1L, RBIS, RBM14-RBM4, RCBTB1, RCN2, RDH10, RFPL1, RFPL2, RGPD4, RHOT1, RNF213, RNFT2, RPLP0, RPS6KL1, RSRC1, RTF1, RTN3, RUFY3, SARM1, SCG5, SCIMP, SCN2A, SEMA4B, SFI1, SFPQ, SGTB, SLC25A16, SLC25A18, SLC25A3, SLC25A45, SLC30A4, SLC35B4, SLC38A6, SLC43A2, SLC6A13, SLC6A7, SLC7A2, SLCO3A1, SMAD4, SMIM10L2A, SMN2, SORBS1, SORT1, SP110, SPATS2, SPG7, SPTAN1, SRC, SRFBP1, SRGAP2, ST8SIA1, STARD7, STAT5B, SYAP1, SYNDIG1L, SYNE3, TAFA5, TAPBP, TBC1D13, TBC1D17, TBL1XR1, TCFL5, TENM2, TFAP4, TIMM17A, TMEM235, TMEM271, TMEM45A, TMEM63A, TMOD3, TMTC2, TMTC4, TOMM40, TOR1B, TPM1, TPM4, TPPP, TPST1, TPST2, TRAPPC3, TRIM27, TRIM56, TSC22D1, TTBK1, TUBA1A, TUBA1C, TUBB2A, TUBB2B, TUBG1, UBE2B, UBE2D3, UBR3, UGGT1, UNKL, USP34, USP4, UTP23, VHL, VPS29, VPS35L, VRTN, WASHC2A, WDR12, WDR17, WDR4, WHRN, WNT5B, YJU2B, YY1AP1, ZBTB25, ZDHHC11B, ZFAND2A, ZFP82, ZFR2, ZKSCAN7, ZMYM5, ZNF100, ZNF101, ZNF117, ZNF138, ZNF211, ZNF224, ZNF225, ZNF264, ZNF320, ZNF346, ZNF350, ZNF44, ZNF480, ZNF486, ZNF506, ZNF528, ZNF543, ZNF578, ZNF586, ZNF626, ZNF682, ZNF70, ZNF701, ZNF721, ZNF726, ZNF764, ZNF771, ZNF774, ZNF816-ZNF321P, ZNF92
Column: ALZ-21-e70452-s002.xlsx-Table_S34-Unnamed_6

Genes (1033): AARS1, ABAT, ABCA3, ABCA9, ABHD5, ABI1, ABI2, ABLIM1, ACAD10, ACLY, ACO2, ACOT8, ACTL6A, ACTR1B, ADAM11, ADAMTS13, ADCK5, ADCY3, ADD1, ADGRL1, ADGRL3, AGO3, AHNAK, AHNAK2, AK3, AKAP12, AKIRIN1, AKIRIN2, AKT1, AKT2, ALDH1A1, ALKBH4, ALS2, AMPD1, AMZ2, ANAPC11, ANAPC16, ANAPC5, ANK3, ANKRD10, ANKRD36, ANKRD36B, ANXA7, AP1M1, AP2A1, AP3D1, AP4S1, APOBEC3F, AQP4, ARB2A, ARFGAP2, ARHGAP29, ARHGEF10L, ARHGEF33, ARID3A, ARIH2, ARL3, ARL5A, ARL6IP6, ARMC10, ARNT2, ARRB2, ASH2L, ASMTL, ASPSCR1, ASXL1, ATAD3A, ATAD3B, ATAD5, ATOSA, ATP10D, ATP13A2, ATP2B2, ATP5F1A, ATP5IF1, ATP6V0A1, ATP9A, ATPSCKMT, ATXN3, ATXN7L2, B3GAT3, B3GNT3, BAG1, BAZ2B, BCAP31, BCL2L2-PABPN1, BICRAL, BMP8A, BOC, BSDC1, BTN3A1, BTN3A3, C14orf132, C19orf12, C2, C3orf18, C9orf85, CA10, CA4, CABIN1, CACNA1A, CACNA1B, CACNA1C, CACNA1I, CACNG7, CACNG8, CACYBP, CADM1, CALR, CAMKK1, CAMKK2, CAMLG, CAMSAP3, CAND1, CANX, CARM1, CASC3, CATSPER2, CATSPERG, CBY1, CCAR1, CCDC125, CCDC127, CCDC159, CCDC22, CCDC28A, CCDC66, CCDC88A, CCM2, CCNL2, CCNY, CCP110, CCT6A, CD320, CDC25B, CDC42, CDH18, CDH22, CDH4, CDHR2, CDK10, CDK11A, CDK11B, CDK19, CEACAM19, CELA2A, CELA2B, CELF4, CEMIP2, CENATAC, CENPC, CEP170, CEP290, CEP43, CEP70, CERS5, CES4A, CFAP36, CGREF1, CHORDC1, CHP1, CHRDL1, CIBAR1, CKB, CLASP2, CLASRP, CLCN7, CLDN12, CLIP3, CLMN, CLPB, CMPK1, CNN2, COLQ, COMMD1, COPG2, COPS4, COQ4, COQ6, CORO2B, CPM, CPNE1, CPNE5, CRELD2, CROCC, CRTC1, CSAD, CSTPP1, CTNNB1, CXXC5, CYB5R3, CYP20A1, CYP4X1, CYTH2, DACH1, DAZAP1, DDX24, DEAF1, DGLUCY, DHX15, DHX36, DIPK1B, DISP2, DMTN, DNAAF4, DNAAF9, DNAH2, DNAJA4, DNAJC11, DNAJC24, DNAJC28, DNAJC4, DNAJC5, DNM1, DNM1L, DNMT1, DOCK3, DOK7, DPM1, DPP6, DPYSL2, DTX2, DUSP8, DYNC1H1, DYNC2I1, DYNLL1, E4F1, ECHDC2, ECSIT, EDARADD, EDRF1, EEF1A2, EEF2K, EFNA1, EIF2AK2, EIF2B1, EIF2B3, EIF3D, EIF4E1B, ELMOD1, ELN, ELP2, ENSA, EPB41, EPB41L5, EPHA4, EPHX1, EPS15, ERGIC1, ESPN, ETFDH, EVC, EVI5, EWSR1, EXD3, EXOG, EXOSC10, FABP6, FADS2, FAF1, FAH, FAHD2A, FAIM2, FAM120AOS, FAM120B, FAM131C, FAM13A, FAM153A, FAM171B, FAM193A, FAM216A, FAM86B1, FASTKD1, FAT2, FBH1, FBRSL1, FBXL12, FBXL13, FBXO27, FBXO31, FBXO6, FCHO1, FEZ2, FGFR1, FHDC1, FHIT, FITM2, FLNB, FLOT2, FMN2, FMNL2, FNBP1, FNDC4, FNIP2, FNTA, FOXK1, FRMD8, FUNDC2, FUT2, FYN, FZR1, GABPB1, GALNT12, GALNT2, GANAB, GARNL3, GBP1, GCC2, GCNT2, GDPD1, GEMIN6, GFAP, GFOD1, GGA1, GGA2, GGNBP2, GLB1, GLE1, GLMN, GNAQ, GNB5, GNL3L, GOLGA3, GOLGA8F, GOLM2, GPAT4, GPATCH8, GPBP1, GPRC5B, GPRIN1, GRAMD2B, GREP1, GRIK5, GRK4, GTF2H2, GTF2IRD1, GTF2IRD2, GTF2IRD2B, GTF3C3, GUCY1A2, H2AZ2, H2BC26, H2BW2, H3-3A, H3-3B, H3C13, HADHA, HAGH, HDAC6, HDHD5, HEATR4, HELLS, HERC2, HGSNAT, HIF1AN, HLA-DPB1, HLA-DQA1, HLA-DRB5, HLA-G, HNRNPLL, HOOK2, HP1BP3, HPS4, HYCC2, IFIT5, IFT122, IK, IL3RA, ILKAP, ING5, INPP5B, INTS10, IRAK2, IREB2, IST1, ITCH, ITGA3, ITGB1BP1, JADE1, JADE2, JPT1, KANSL1, KAT2B, KAZN, KBTBD6, KCNIP4, KCNJ18, KCNK9, KCNQ2, KCTD2, KIAA0586, KIAA1328, KIF1B, KLC2, KLC4, KLHL21, KLHL24, KNDC1, KPNA6, KRABD5, LAMA5, LATS1, LDAF1, LETM1, LIMA1, LIMD1, LMNA, LMOD1, LRP2BP, LRRC37B, LRRC4B, LSG1, LSS, LTAP1, LTBP3, LUC7L, LUC7L3, MACO1, MADD, MAGI2, MAN1C1, MAP3K10, MAP3K15, MAP7D1, MAPK12, MAPK8IP3, MAPKBP1, MAPRE3, MARCHF6, MARK3, MBD4, MBTPS1, MC1R, MCF2L, MDGA1, MEAF6, MED12, MED15, MED18, MEF2D, MEIS1, METTL22, METTL25B, METTL6, MFGE8, MFN2, MFSD11, MGAT4C, MIB1, MICA, MINDY2, MISP3, MIX23, MKNK1, MLXIPL, MOK, MON2, MORF4L1, MPHOSPH8, MPND, MRE11, MROH1, MSRA, MTCH2, MTCL1, MTCL2, MTF2, MTHFR, MTPAP, MTREX, MTX1, MUC20, MUC22, MXD1, MYL6B, MYO5A, MYT1L, MZT2B, N4BP2L1, N4BP2L2, NAA16, NAA40, NAB1, NAE1, NANOS3, NBPF10, NBPF11, NBPF26, NBR1, NCBP3, NCLN, NCOR2, NDUFAF1, NDUFAF5, NDUFB1, NDUFS2, NDUFS7, NDUFS8, NECAP2, NEIL1, NELFA, NF1, NFATC2IP, NFIC, NHP2, NIPA2, NIPAL2, NIPSNAP2, NKIRAS1, NMNAT1, NMRK2, NNT, NOMO1, NOP58, NOPCHAP1, NPIPA1, NPIPB11, NPIPB3, NPIPB4, NPLOC4, NPM1, NPM2, NR1H3, NRBP1, NRXN3, NSFL1C, NSL1, NSMCE4A, NT5C3A, NT5DC3, NTN5, NTRK2, NUCB1, NUDT15, NUP85, ODF2, OGA, ORAI2, OSBP2, OSBPL2, P2RX4, P2RX6, P2RX7, P3H3, P3H4, PAFAH1B1, PANK2, PAPOLA, PARP4, PATJ, PAXX, PCBD2, PCBP3, PCCB, PCNX4, PCSK7, PDE12, PDE1A, PDE4DIP, PDHA1, PDIA6, PDLIM5, PDPK1, PDPR, PDXDC1, PDXK, PECAM1, PEX13, PHF7, PHKG1, PHLDB3, PI4KA, PIEZO1, PIK3C2A, PIK3IP1, PIKFYVE, PILRA, PILRB, PIP5K1C, PITPNA, PLA2G4C, PLCB4, PLCXD1, PLD3, PLEKHH1, PLK5, PLLP, PMF1-BGLAP, PNPLA7, POGZ, POLB, POLM, POLR2F, POLR3E, POLR3F, POLR3H, POM121, POM121C, POMT1, POTEF, POTEI, PPAT, PPDPF, PPID, PPIL2, PPOX, PPP1R12C, PPP2R5C, PPP6R2, PREPL, PRKCZ, PRKRA, PROCA1, PROSER3, PRPF40A, PRPF6, PRSS51, PSIP1, PSMA8, PSMD12, PSMD3, PSMD4, PSMD8, PSME3IP1, PSPH, PTGES3, PUM1, PURB, PWWP2A, PWWP3A, QTRT1, RAB11FIP4, RAB3GAP2, RABL2B, RABL6, RACK1, RAD23B, RAD52, RAET1L, RANBP2, RAP1GAP, RASGEF1C, RBBP7, RBL1, RBM4, RBM48, RBM4B, RBM5, RBM8A, RCC1L, RELA, RESF1, RETREG2, RFLNB, RGPD4, RGS12, RHBG, RILPL2, RINL, RINT1, RMDN3, RMND5A, RNF130, RNF144A, ROCK2, RPAIN, RPAP2, RPL22, RPL27A, RPN1, RPRD2, RPS16, RPS24, RPS29, RPTOR, RRBP1, RSL1D1, RSRC2, RTF1, RTN3, RTN4, RUBCN, RYR3, S100A7A, SACM1L, SAFB2, SAR1A, SART1, SBK1, SBNO2, SCG3, SCG5, SCML1, SCN1B, SCN2A, SCN3A, SCO1, SCUBE2, SDF2, SEC14L1, SEC31B, SEL1L3, SEMA4B, SEMA6C, SENP5, SEPTIN9, SERHL2, SERINC3, SERINC5, SERPINB9, SETDB1, SF3A2, SFXN1, SGSM2, SH2B1, SIPA1L1, SIRPA, SIRPG, SIRT2, SIRT3, SKP1, SLC12A2, SLC12A9, SLC13A3, SLC14A1, SLC16A10, SLC16A4, SLC17A7, SLC20A2, SLC22A23, SLC25A16, SLC25A22, SLC25A23, SLC25A34, SLC25A41, SLC25A53, SLC26A2, SLC27A4, SLC2A14, SLC34A2, SLC37A2, SLC39A14, SLC43A2, SLC44A1, SLC4A8, SLC60A1, SLC7A8, SLC8A2, SLC8B1, SLC9A5, SLIRP, SMARCA4, SMG1, SMG5, SMIM14, SMU1, SNED1, SNX27, SNX29, SPAG16, SPATA21, SPATC1, SPECC1, SPG7, SPHK2, SPHKAP, SPTAN1, SPTBN4, SQSTM1, SRCIN1, SRP54, SRRM3, SRRM4, SS18L1, SSBP1, SSBP3, SSR4, SSU72, ST13, ST3GAL2, STAG3, STARD5, STAT3, STAT5A, STIP1, STK10, STK25, STK4, STPG2, STX4, STXBP1, SULT1A1, SUN2, SYMPK, SYNE4, SYNGR1, SYP, TAB1, TAB2, TADA2A, TAF15, TAFA5, TAGLN3, TASOR, TBC1D10B, TBC1D17, TBC1D22A, TBCA, TBCB, TCF25, TCFL5, TEP1, TERF2IP, TFAP2E, TFDP2, THOC5, THRA, THUMPD2, TIAL1, TIAM1, TIMM50, TIMMDC1, TKT, TLE2, TM9SF3, TMC7, TMEM145, TMEM161A, TMEM165, TMEM184B, TMEM230, TMEM39A, TMEM45A, TMEM59, TMEM63C, TMX4, TNK2, TNRC6A, TNS2, TNXB, TOB2, TOM1L1, TOMM40, TOP1, TOP2B, TOP6BL, TOR1A, TPCN1, TPD52L2, TPGS1, TPM3, TPM4, TPPP, TRAF3, TRAK1, TRAK2, TRIM26, TRIM27, TRIM28, TRIM41, TRIM52, TRIM72, TRIP4, TRMT44, TRMT9B, TRNAU1AP, TRPM7, TSEN54, TSLIG1, TSLIG3C, TSPAN15, TSTD2, TTC1, TTLL3, TTLL7, TUBB2B, TUBB6, TUBGCP2, TULP3, TUT4, TXNDC15, TXNRD2, U2AF2, UBAP1L, UBC, UBE2B, UBE2D3, UBE2H, UBE2I, UBE2L3, UBE4B, UBR3, UFSP2, UGGT1, ULBP3, ULK1, UNC13A, UNK, UNKL, UPP1, USF3, USP22, USP33, USP45, USP48, UTP18, VAPA, VHL, VOPP1, VPS13C, VPS29, VPS39, VPS45, VPS51, VPS53, VRTN, VWA2, WAC, WBP2NL, WDFY3, WDR19, WDR4, WDTC1, WNT2B, WSB2, WWOX, XKR7, XPA, XPO1, XRCC6, XTBD1, YAE1, YPEL1, YRDC, YWHAQ, YY1AP1, ZBED5, ZBTB25, ZBTB4, ZBTB46, ZBTB7A, ZCCHC7, ZDHHC11, ZDHHC7, ZFP30, ZFPM1, ZFR, ZFYVE28, ZKSCAN4, ZKSCAN7, ZMYM5, ZNF100, ZNF155, ZNF157, ZNF160, ZNF169, ZNF181, ZNF221, ZNF225, ZNF234, ZNF248, ZNF251, ZNF253, ZNF254, ZNF256, ZNF267, ZNF273, ZNF276, ZNF28, ZNF280D, ZNF318, ZNF320, ZNF324B, ZNF331, ZNF333, ZNF337, ZNF346, ZNF418, ZNF431, ZNF432, ZNF441, ZNF45, ZNF480, ZNF483, ZNF525, ZNF529, ZNF530, ZNF534, ZNF568, ZNF573, ZNF578, ZNF586, ZNF592, ZNF594, ZNF600, ZNF610, ZNF611, ZNF621, ZNF624, ZNF626, ZNF66, ZNF675, ZNF677, ZNF680, ZNF71, ZNF714, ZNF736, ZNF737, ZNF738, ZNF746, ZNF764, ZNF765, ZNF780A, ZNF780B, ZNF785, ZNF799, ZNF805, ZNF813, ZNF83, ZNF84, ZNF852, ZNF888, ZNF90, ZNF91, ZNF92, ZNF93, ZNG1A, ZNG1B, ZNG1F, ZSCAN1, ZSCAN18, ZSCAN23, ZXDA
Column: ALZ-21-e70452-s002.xlsx-Table_S35-Unnamed_6

Paper: PMC12238832 (part 10 of 11)
